Paper: PMC12680496
Gene lists read by software from the paper's tables and supplementary files (Rummagene). Names were converted to human gene symbols, whatever the organism studied; row order is not kept.

Column: thnov16p1681s1.pdf-2-Cells
Genes (6): KIF26A, COL18A1, COL5A2, EGR1, PCOLCE, FBLN2
